Paper: PMC11317101
Gene lists read by software from the paper's tables and supplementary files (Rummagene). Names were converted to human gene symbols, whatever the organism studied; row order is not kept.

Column: develop-151-202593-TableS1.xlsx-Data_S1-Unnamed_8
Genes (20): CENPF, CENPI, CEP78, DYNC1I2, FZR1, H3C15, HERC2, LPIN2, MSH4, ODF2, PDS5B, PPP2R5A, RBL2, STAG1, STAG2, TAOK1, TOP3A, XPO1, YWHAG, ZNF385A

Column: develop-151-202593-TableS2.xlsx-Data_S2-Unnamed_8
Genes (10): ANAPC1, H3C15, LPIN2, MSH4, ODF2, RBL2, STAG2, TOP3A, YWHAG, ZNF385A
